Paper: PMC11800565
Source: Rummagene, which extracts columns of genes from supplementary tables. Genes are given as human symbols even where the study used another organism, and not in the table's order.

Column: 41065_2025_380_MOESM1_ESM.xlsx-S5-Gene
Genes (11): ADAMTS1, ANO1, APP, CAMK2N1, CHGB, INHBB, PRSS12, PTX3, SHANK2, TGM2, VSIG4
